Paper: PMC12852848
Gene lists read by software from the paper's tables and supplementary files (Rummagene). Names were converted to human gene symbols, whatever the organism studied; row order is not kept.

Column: 41467_2025_67837_MOESM12_ESM.xlsx-Fig_2i-Unnamed_2
Genes (23): RAB3A, ALDOC, PFKP, IER3IP1, UBA52, UBC, RPL3, PGK1, RPL4, HK1, SP1, RPL34, GDI2, RPL31, RPL32, TOMM7, CETN2, KDELR1, RPL5, ENO1, RPS27A, RAB3D, ENO2
